Paper: PMC4845040
Gene lists read by software from the paper's tables and supplementary files (Rummagene). Names were converted to human gene symbols, whatever the organism studied; row order is not kept.

Column: fphar-07-00111.nxml--Gene_name
Caption: Utilizing a publically available ChIP-Seq database from Smith et al. (201**4**)  The 58 transporters with ChIP-Seq determined PXR binding sitesSLC2A1SLC5A9ABCD3SLC22A15ANXA9ATP1B1SLC30A10ANXA11ABCC2SLC25A22PEX16SLC43A1SLC3A2SLCO2B1CACNA2D4SCN8AATP2B1SLC41A2SCARB1ATP11AABCA3SLC5A11SLC7A5SLC25A11SLC47A1ABCC3ABCA9KCNJ2ATP5HMFSD11SLC25A10SLC16A3ATP9BSLC25A42SLC1A4SLC20A1ATP5G3SLC23A2SLC2A10SLC5A3PEX26SLC25A1SCARB2SLC39A8SLC10A7SLC25A4SLC26A2ANXA6SLC39A7ABCC10SLC29A1SLC17A5SLC22A3ABCB4SLC37A3SLC20A2ABCA2SLC25A5
Genes (24): ABCB1, ABCB11, ABCC2, ABCC3, ABCC4, ABCC5, ABCC6, ABCG2, SLC10A1, SLC15A1, SLC16A1, SLC22A1, SLC22A5, SLC22A7, SLC22A9, SLC29A1, SLC29A2, SLC47A1, SLC51A, SLC51B, SLCO1B1, SLCO1B3, SLCO2B1, SLCO4C1

Column: fphar-07-00111.nxml--Gene_name_1
Genes (9): ABCB1, ABCB11, ABCC2, ABCC3, ABCC4, ABCC5, ABCC6, ABCG2, SLC47A1

Column: fphar-07-00111.nxml--Gene_name_2
Genes (7): SLC22A11, SLC22A4, SLC22A5, SLC29A1, SLC29A2, SLC51A, SLC51B

Column: fphar-07-00111.nxml--Common_name
Genes (18): ABCB11, ABCC3, ABCC4, ABCC5, ABCG2, SLC10A1, SLC15A1, SLC22A5, SLC22A7, SLC22A9, SLC29A1, SLC29A2, SLC47A1, SLC51A, SLCO1B1, SLCO1B3, SLCO2B1, SLCO4C1

Column: fphar-07-00111.nxml--Gene; Table7.XLSX-58_genes_all_isoforms-Unnamed_3
Genes (58): ABCA2, ABCA3, ABCA9, ABCB4, ABCC10, ABCC2, ABCC3, ABCD3, ANXA11, ANXA6, ANXA9, ATP11A, ATP1B1, ATP2B1, ATP5MC3, ATP5PD, ATP9B, CACNA2D4, KCNJ2, MFSD11, PEX16, PEX26, SCARB1, SCARB2, SCN8A, SLC10A7, SLC16A3, SLC17A5, SLC1A4, SLC20A1, SLC20A2, SLC22A15, SLC22A3, SLC23A2, SLC25A1, SLC25A10, SLC25A11, SLC25A22, SLC25A4, SLC25A42, SLC25A5, SLC26A2, SLC29A1, SLC2A1, SLC2A10, SLC30A10, SLC37A3, SLC39A7, SLC39A8, SLC3A2, SLC41A2, SLC43A1, SLC47A1, SLC5A11, SLC5A3, SLC5A9, SLC7A5, SLCO2B1

Column: fphar-07-00111.nxml--Gene_1
Genes (11): ABCB11, ABCC4, ABCC5, SLC16A1, SLC22A5, SLC22A9, SLC29A1, SLC29A2, SLC47A1, SLCO1B1, SLCO1B3

Column: Table2.XLSX-all_transp_correct_FDR-Unnamed_0
Caption: the genes were in the ABC and SLC superfamilies of transporters. Thirty-four of the **2**  Click here for additional data file
Genes (397): ABCA1, ABCA10, ABCA2, ABCA3, ABCA4, ABCA5, ABCA6, ABCA7, ABCA8, ABCA9, ABCB1, ABCB10, ABCB11, ABCB4, ABCB6, ABCB7, ABCB8, ABCC10, ABCC11, ABCC2, ABCC3, ABCC4, ABCC5, ABCC6, ABCC9, ABCD1, ABCD3, ABCD4, ABCE1, ABCF1, ABCF2, ABCF3, ABCG1, ABCG2, ABCG5, ABCG8, ANXA1, ANXA10, ANXA11, ANXA13, ANXA2, ANXA3, ANXA4, ANXA5, ANXA6, ANXA7, ANXA9, AQP1, AQP11, AQP3, AQP4, AQP7, AQP9, ATP10D, ATP11A, ATP11B, ATP11C, ATP13A1, ATP13A2, ATP13A3, ATP1A1, ATP1B1, ATP1B3, ATP2A2, ATP2B1, ATP2B2, ATP2B4, ATP2C1, ATP5F1A, ATP5F1B, ATP5F1C, ATP5F1D, ATP5F1E, ATP5MC1, ATP5MC2, ATP5MC3, ATP5ME, ATP5MF, ATP5MF-PTCD1, ATP5MG, ATP5MGL, ATP5PB, ATP5PD, ATP5PF, ATP5PO, ATP6AP1, ATP6AP2, ATP6V0A1, ATP6V0A2, ATP6V0B, ATP6V0C, ATP6V0D1, ATP6V0E1, ATP6V0E2, ATP6V1A, ATP6V1B2, ATP6V1C1, ATP6V1D, ATP6V1E1, ATP6V1E2, ATP6V1F, ATP6V1G1, ATP6V1H, ATP7A, ATP7B, ATP8A1, ATP8B1, ATP8B2, ATP8B3, ATP8B4, ATP9A, ATP9B, CACNA1D, CACNA1H, CACNA2D4, CACNB2, CFTR, CTNS, CUTC, DMAC2, DMAC2L, GET3, KCND3, KCNE1, KCNE3, KCNJ2, KCNJ8, KCNK1, KCNK5, KCNMA1, KCNMB3, KCNN2, KCNS3, KCNT2, LAPTM4A, LAPTM4B, LAPTM5, MFSD1, MFSD11, MFSD2A, MFSD6, MFSD8, PEX1, PEX10, PEX11A, PEX11B, PEX12, PEX13, PEX14, PEX16, PEX19, PEX2, PEX26, PEX3, PEX5, PEX6, PEX7, SCARB1, SCARB2, SCN8A, SCN9A, SLC10A1, SLC10A3, SLC10A5, SLC10A7, SLC11A2, SLC12A2, SLC12A4, SLC12A6, SLC12A7, SLC12A8, SLC12A9, SLC13A3, SLC13A5, SLC15A1, SLC15A3, SLC15A4, SLC16A1, SLC16A10, SLC16A12, SLC16A13, SLC16A14, SLC16A2, SLC16A3, SLC16A4, SLC16A7, SLC17A1, SLC17A2, SLC17A3, SLC17A4, SLC17A5, SLC17A9, SLC19A1, SLC19A2, SLC19A3, SLC1A1, SLC1A2, SLC1A3, SLC1A4, SLC1A5, SLC20A1, SLC20A2, SLC22A1, SLC22A10, SLC22A15, SLC22A23, SLC22A25, SLC22A3, SLC22A5, SLC22A7, SLC22A9, SLC23A1, SLC23A2, SLC23A3, SLC24A1, SLC25A1, SLC25A10, SLC25A11, SLC25A12, SLC25A13, SLC25A14, SLC25A15, SLC25A16, SLC25A17, SLC25A18, SLC25A19, SLC25A20, SLC25A22, SLC25A23, SLC25A24, SLC25A25, SLC25A26, SLC25A27, SLC25A28, SLC25A29, SLC25A3, SLC25A30, SLC25A32, SLC25A33, SLC25A34, SLC25A36, SLC25A37, SLC25A38, SLC25A39, SLC25A4, SLC25A40, SLC25A42, SLC25A43, SLC25A44, SLC25A45, SLC25A46, SLC25A47, SLC25A5, SLC26A1, SLC26A11, SLC26A2, SLC26A4, SLC26A6, SLC27A1, SLC27A2, SLC27A3, SLC27A4, SLC27A5, SLC28A1, SLC29A1, SLC29A2, SLC29A3, SLC29A4, SLC2A1, SLC2A10, SLC2A11, SLC2A12, SLC2A13, SLC2A14, SLC2A2, SLC2A3, SLC2A6, SLC2A8, SLC2A9, SLC30A1, SLC30A10, SLC30A2, SLC30A4, SLC30A5, SLC30A6, SLC30A7, SLC30A9, SLC31A1, SLC31A2, SLC33A1, SLC33A2, SLC35A1, SLC35A2, SLC35A3, SLC35A4, SLC35A5, SLC35B1, SLC35B2, SLC35B3, SLC35B4, SLC35C1, SLC35D1, SLC35D2, SLC35E1, SLC35E2B, SLC35E3, SLC35F5, SLC35H1, SLC36A1, SLC36A4, SLC37A1, SLC37A2, SLC37A3, SLC37A4, SLC38A1, SLC38A10, SLC38A11, SLC38A2, SLC38A3, SLC38A4, SLC38A6, SLC38A7, SLC38A9, SLC39A1, SLC39A10, SLC39A11, SLC39A13, SLC39A14, SLC39A3, SLC39A5, SLC39A6, SLC39A7, SLC39A8, SLC39A9, SLC3A1, SLC3A2, SLC40A1, SLC41A1, SLC41A2, SLC41A3, SLC43A1, SLC43A2, SLC43A3, SLC44A1, SLC44A2, SLC44A3, SLC45A3, SLC46A1, SLC46A3, SLC47A1, SLC48A1, SLC4A2, SLC4A4, SLC4A7, SLC50A1, SLC5A10, SLC5A11, SLC5A12, SLC5A3, SLC5A6, SLC5A9, SLC61A1, SLC67A1, SLC67A2, SLC6A1, SLC6A12, SLC6A13, SLC6A16, SLC6A20, SLC6A6, SLC6A9, SLC75A1, SLC7A1, SLC7A11, SLC7A2, SLC7A5, SLC7A6, SLC7A7, SLC7A9, SLC8A1, SLC8B1, SLC9A1, SLC9A6, SLC9A7, SLC9A8, SLCO1B1, SLCO1B3, SLCO2B1, SLCO3A1, SLCO4C1, TAP1, TAP2, TAPBP, TAPBPL, TRPV1, TRPV3, TRPV4

Column: Table1.DOCX-0-Gene
Caption: could detect the low quantity of PXR found in HepG2 cells. A total of **1**  Click here for additional data file
Genes (5): GAPDH, SLC15A1, SLC22A5, SLC29A1, SLCO4C1

Column: Table4.XLSX-cyp-trans_correla-Unnamed_0
Caption: correlations in the effect of rifampin on the expression of drug transporter and cytochrome P**4**  Click here for additional data file
Genes (38): CYP11A1, CYP1A1, CYP1A2, CYP1B1, CYP20A1, CYP21A2, CYP27A1, CYP2A13, CYP2A6, CYP2A7, CYP2B6, CYP2C18, CYP2C19, CYP2C8, CYP2C9, CYP2D6, CYP2D7, CYP2E1, CYP2J2, CYP2R1, CYP2U1, CYP39A1, CYP3A4, CYP3A43, CYP3A5, CYP3A7, CYP4A11, CYP4A22, CYP4F11, CYP4F12, CYP4F2, CYP4F3, CYP4V2, CYP4X1, CYP51A1, CYP7A1, CYP7B1, CYP8B1

Column: Table4.XLSX-cyp-trans_correla-Unnamed_1
Caption: correlations in the effect of rifampin on the expression of drug transporter and cytochrome P**4**  Click here for additional data file
Genes (353): ABCA10, ABCA2, ABCA4, ABCA5, ABCA6, ABCA7, ABCA9, ABCB1, ABCB10, ABCB11, ABCB4, ABCB6, ABCB7, ABCB8, ABCC10, ABCC2, ABCC3, ABCC4, ABCC6, ABCC9, ABCD1, ABCD3, ABCD4, ABCE1, ABCF1, ABCF2, ABCF3, ABCG1, ABCG2, ABCG5, ANXA1, ANXA10, ANXA11, ANXA2, ANXA3, ANXA4, ANXA6, ANXA7, AQP1, AQP11, AQP3, AQP4, AQP7, AQP9, ATP10D, ATP11A, ATP11B, ATP11C, ATP13A1, ATP13A2, ATP13A3, ATP1A1, ATP1B1, ATP1B3, ATP2B1, ATP2B2, ATP2B4, ATP2C1, ATP5F1A, ATP5F1B, ATP5F1C, ATP5F1D, ATP5F1E, ATP5MC1, ATP5MC2, ATP5MC3, ATP5ME, ATP5MF, ATP5MF-PTCD1, ATP5MG, ATP5MGL, ATP5PB, ATP5PD, ATP5PF, ATP5PO, ATP6AP1, ATP6AP2, ATP6V0A1, ATP6V0A2, ATP6V0B, ATP6V0C, ATP6V0D1, ATP6V0E1, ATP6V0E2, ATP6V1A, ATP6V1B2, ATP6V1C1, ATP6V1E1, ATP6V1E2, ATP6V1F, ATP6V1G1, ATP6V1H, ATP7A, ATP7B, ATP8A1, ATP8B1, ATP8B2, ATP8B3, ATP8B4, ATP9A, ATP9B, CACNA1D, CACNA1H, CACNA2D4, CFTR, CTNS, CUTC, DMAC2L, DPH6, KCND3, KCNE1, KCNE3, KCNJ2, KCNJ8, KCNK1, KCNK5, KCNMA1, KCNMB3, KCNS3, KCNT2, LAPTM4A, LAPTM4B, LAPTM5, MFSD1, MFSD11, MFSD2A, MFSD6, MFSD8, PEX1, PEX10, PEX11A, PEX11B, PEX12, PEX13, PEX14, PEX16, PEX19, PEX2, PEX26, PEX3, PEX5, PEX6, SCARB1, SCARB2, SCN9A, SLC10A1, SLC10A3, SLC10A5, SLC10A7, SLC11A2, SLC12A2, SLC12A4, SLC12A6, SLC12A7, SLC12A8, SLC12A9, SLC13A3, SLC13A5, SLC15A1, SLC15A3, SLC16A1, SLC16A10, SLC16A12, SLC16A13, SLC16A14, SLC16A2, SLC16A3, SLC16A4, SLC17A1, SLC17A2, SLC17A3, SLC17A4, SLC17A9, SLC19A1, SLC19A2, SLC19A3, SLC1A1, SLC1A2, SLC1A3, SLC1A5, SLC20A1, SLC20A2, SLC22A1, SLC22A10, SLC22A15, SLC22A23, SLC22A25, SLC22A3, SLC22A5, SLC22A7, SLC22A9, SLC23A1, SLC23A2, SLC23A3, SLC24A1, SLC25A10, SLC25A11, SLC25A12, SLC25A13, SLC25A15, SLC25A16, SLC25A18, SLC25A19, SLC25A20, SLC25A22, SLC25A23, SLC25A25, SLC25A26, SLC25A27, SLC25A28, SLC25A29, SLC25A3, SLC25A32, SLC25A33, SLC25A34, SLC25A36, SLC25A37, SLC25A38, SLC25A39, SLC25A4, SLC25A40, SLC25A42, SLC25A43, SLC25A44, SLC25A46, SLC25A47, SLC25A5, SLC26A1, SLC26A11, SLC26A2, SLC26A6, SLC27A2, SLC27A3, SLC27A4, SLC27A5, SLC28A1, SLC29A1, SLC29A3, SLC29A4, SLC2A1, SLC2A10, SLC2A11, SLC2A13, SLC2A14, SLC2A3, SLC2A8, SLC2A9, SLC30A1, SLC30A10, SLC30A4, SLC30A5, SLC30A6, SLC30A7, SLC30A9, SLC31A1, SLC31A2, SLC33A1, SLC33A2, SLC35A1, SLC35A3, SLC35A4, SLC35A5, SLC35B1, SLC35B2, SLC35B3, SLC35B4, SLC35C1, SLC35D1, SLC35D2, SLC35E1, SLC35E2B, SLC35E3, SLC35F5, SLC35H1, SLC36A1, SLC36A4, SLC37A1, SLC37A2, SLC37A3, SLC37A4, SLC38A10, SLC38A11, SLC38A3, SLC38A4, SLC38A6, SLC38A7, SLC38A9, SLC39A10, SLC39A11, SLC39A13, SLC39A14, SLC39A3, SLC39A5, SLC39A6, SLC39A7, SLC39A8, SLC39A9, SLC3A1, SLC40A1, SLC41A2, SLC41A3, SLC43A1, SLC43A2, SLC43A3, SLC44A1, SLC44A2, SLC44A3, SLC45A3, SLC46A1, SLC46A3, SLC47A1, SLC48A1, SLC4A2, SLC4A4, SLC51A, SLC51B, SLC5A10, SLC5A11, SLC5A3, SLC5A6, SLC5A9, SLC61A1, SLC67A1, SLC67A2, SLC6A1, SLC6A12, SLC6A13, SLC6A16, SLC6A20, SLC6A6, SLC6A9, SLC7A1, SLC7A2, SLC7A5, SLC7A6, SLC7A7, SLC7A9, SLC8A1, SLC8B1, SLC9A1, SLC9A6, SLC9A7, SLCO1B3, SLCO2B1, SLCO3A1, SLCO4C1, TAP1, TAP2, TAPBPL, TAPT1, TRPV1, TRPV3, TRPV4

Column: Table6.DOCX-0-Gene
Caption: change significantly following rifampin treatment (Supplemental Figure 1A; statistics are provided in Supplemental Table **6**)  Click here for additional data file
Genes (7): ABCC4, CYP3A4, SLC15A1, SLC22A1, SLC22A5, SLC29A1, SLCO4C1

Column: Table5.XLSX-miRNA_gene_correlation_edit_1-Unnamed_1
Caption: (Table 3; for the correlations of the all transporter/miRNAs gene expression see Supplemental Table **5**)  Click here for additional data file
Genes (410): ABCA1, ABCA10, ABCA2, ABCA3, ABCA4, ABCA5, ABCA6, ABCA7, ABCA8, ABCA9, ABCB1, ABCB10, ABCB11, ABCB4, ABCB6, ABCB7, ABCB8, ABCC10, ABCC11, ABCC2, ABCC3, ABCC4, ABCC5, ABCC6, ABCC9, ABCD1, ABCD3, ABCD4, ABCE1, ABCF1, ABCF2, ABCF3, ABCG1, ABCG2, ABCG5, ABCG8, ANXA1, ANXA10, ANXA11, ANXA13, ANXA2, ANXA3, ANXA4, ANXA5, ANXA6, ANXA7, ANXA9, APEX1, APEX2, AQP1, AQP11, AQP3, AQP4, AQP7, AQP9, ATP10D, ATP11A, ATP11B, ATP11C, ATP13A1, ATP13A2, ATP13A3, ATP1A1, ATP1B1, ATP1B3, ATP2A2, ATP2B1, ATP2B2, ATP2B4, ATP2C1, ATP5F1A, ATP5F1B, ATP5F1C, ATP5F1D, ATP5F1E, ATP5IF1, ATP5MC1, ATP5MC2, ATP5MC3, ATP5ME, ATP5MF, ATP5MF-PTCD1, ATP5MG, ATP5MGL, ATP5PB, ATP5PD, ATP5PF, ATP5PO, ATP6AP1, ATP6AP2, ATP6V0A1, ATP6V0A2, ATP6V0B, ATP6V0C, ATP6V0D1, ATP6V0E1, ATP6V0E2, ATP6V1A, ATP6V1B2, ATP6V1C1, ATP6V1D, ATP6V1E1, ATP6V1E2, ATP6V1F, ATP6V1G1, ATP6V1H, ATP7A, ATP7B, ATP8A1, ATP8B1, ATP8B2, ATP8B3, ATP8B4, ATP9A, ATP9B, ATPAF1, ATPAF2, CACNA1D, CACNA1H, CACNA2D4, CACNB2, CTNS, CUTC, DMAC2, DMAC2L, DPH6, GET3, KCND3, KCNE1, KCNE3, KCNJ2, KCNJ8, KCNK1, KCNK5, KCNMA1, KCNMB3, KCNN2, KCNRG, KCNS3, KCNT2, LAPTM4A, LAPTM4B, LAPTM5, MFSD1, MFSD11, MFSD2A, MFSD6, MFSD8, NHERF1, NHERF2, PEX1, PEX10, PEX11A, PEX11B, PEX12, PEX13, PEX14, PEX16, PEX19, PEX2, PEX26, PEX3, PEX5, PEX6, PEX7, SCARB1, SCARB2, SCN8A, SCN9A, SCNM1, SLC10A1, SLC10A3, SLC10A5, SLC10A7, SLC11A2, SLC12A2, SLC12A4, SLC12A6, SLC12A7, SLC12A8, SLC12A9, SLC13A3, SLC13A5, SLC15A1, SLC15A3, SLC15A4, SLC16A1, SLC16A10, SLC16A12, SLC16A13, SLC16A14, SLC16A2, SLC16A3, SLC16A4, SLC16A7, SLC17A1, SLC17A2, SLC17A3, SLC17A4, SLC17A5, SLC17A9, SLC19A1, SLC19A2, SLC19A3, SLC1A1, SLC1A2, SLC1A3, SLC1A4, SLC1A5, SLC20A1, SLC20A2, SLC22A1, SLC22A10, SLC22A15, SLC22A23, SLC22A25, SLC22A3, SLC22A5, SLC22A7, SLC22A9, SLC23A1, SLC23A2, SLC23A3, SLC24A1, SLC25A1, SLC25A10, SLC25A11, SLC25A12, SLC25A13, SLC25A14, SLC25A15, SLC25A16, SLC25A17, SLC25A18, SLC25A19, SLC25A20, SLC25A22, SLC25A23, SLC25A24, SLC25A25, SLC25A26, SLC25A27, SLC25A28, SLC25A29, SLC25A3, SLC25A30, SLC25A32, SLC25A33, SLC25A34, SLC25A36, SLC25A37, SLC25A38, SLC25A39, SLC25A4, SLC25A40, SLC25A42, SLC25A43, SLC25A44, SLC25A45, SLC25A46, SLC25A47, SLC25A5, SLC26A1, SLC26A11, SLC26A2, SLC26A4, SLC26A6, SLC27A1, SLC27A2, SLC27A3, SLC27A4, SLC27A5, SLC28A1, SLC29A1, SLC29A2, SLC29A3, SLC29A4, SLC2A1, SLC2A10, SLC2A11, SLC2A12, SLC2A13, SLC2A14, SLC2A2, SLC2A3, SLC2A4RG, SLC2A6, SLC2A8, SLC2A9, SLC30A1, SLC30A10, SLC30A2, SLC30A4, SLC30A5, SLC30A6, SLC30A7, SLC30A9, SLC31A1, SLC31A2, SLC33A1, SLC33A2, SLC35A1, SLC35A2, SLC35A3, SLC35A4, SLC35A5, SLC35B1, SLC35B2, SLC35B3, SLC35B4, SLC35C1, SLC35D1, SLC35D2, SLC35E1, SLC35E2B, SLC35E3, SLC35F5, SLC35H1, SLC36A1, SLC36A4, SLC37A1, SLC37A2, SLC37A3, SLC37A4, SLC38A1, SLC38A10, SLC38A11, SLC38A2, SLC38A3, SLC38A4, SLC38A6, SLC38A7, SLC38A9, SLC39A1, SLC39A10, SLC39A11, SLC39A13, SLC39A14, SLC39A3, SLC39A5, SLC39A6, SLC39A7, SLC39A8, SLC39A9, SLC3A1, SLC3A2, SLC40A1, SLC41A1, SLC41A2, SLC41A3, SLC43A1, SLC43A2, SLC43A3, SLC44A1, SLC44A2, SLC44A3, SLC45A3, SLC46A1, SLC46A3, SLC47A1, SLC48A1, SLC4A1AP, SLC4A2, SLC4A4, SLC4A7, SLC50A1, SLC5A10, SLC5A11, SLC5A12, SLC5A3, SLC5A6, SLC5A9, SLC61A1, SLC67A1, SLC67A2, SLC6A1, SLC6A12, SLC6A13, SLC6A16, SLC6A20, SLC6A6, SLC6A9, SLC75A1, SLC7A1, SLC7A11, SLC7A2, SLC7A5, SLC7A6, SLC7A6OS, SLC7A7, SLC7A9, SLC8A1, SLC8B1, SLC9A1, SLC9A6, SLC9A7, SLC9A8, SLCO1B1, SLCO1B3, SLCO2B1, SLCO3A1, SLCO4C1, TAP1, TAP2, TAPBP, TAPBPL, TAPT1, TRPV1, TRPV3, TRPV4

Column: Table3.XLSX-Trans-Trans_correlation-Unnamed_0; Table3.XLSX-Trans-Trans_correlation-Unnamed_1
Caption: Rifampin altered the expression of 62 of the 267 (~2**3**)  Click here for additional data file
Genes (397): ABCA1, ABCA10, ABCA2, ABCA3, ABCA4, ABCA5, ABCA6, ABCA7, ABCA8, ABCA9, ABCB1, ABCB10, ABCB11, ABCB4, ABCB6, ABCB7, ABCB8, ABCC10, ABCC11, ABCC2, ABCC3, ABCC4, ABCC5, ABCC6, ABCC9, ABCD1, ABCD3, ABCD4, ABCE1, ABCF1, ABCF2, ABCF3, ABCG1, ABCG2, ABCG5, ABCG8, ANXA1, ANXA10, ANXA11, ANXA13, ANXA2, ANXA3, ANXA4, ANXA5, ANXA6, ANXA7, ANXA9, AQP1, AQP11, AQP3, AQP4, AQP7, AQP9, ATP10D, ATP11A, ATP11B, ATP11C, ATP13A1, ATP13A2, ATP13A3, ATP1A1, ATP1B1, ATP1B3, ATP2A2, ATP2B1, ATP2B2, ATP2B4, ATP2C1, ATP5F1A, ATP5F1B, ATP5F1C, ATP5F1D, ATP5F1E, ATP5MC1, ATP5MC2, ATP5MC3, ATP5ME, ATP5MF, ATP5MF-PTCD1, ATP5MG, ATP5MGL, ATP5PB, ATP5PD, ATP5PF, ATP5PO, ATP6AP1, ATP6AP2, ATP6V0A1, ATP6V0A2, ATP6V0B, ATP6V0C, ATP6V0D1, ATP6V0E1, ATP6V0E2, ATP6V1A, ATP6V1B2, ATP6V1C1, ATP6V1D, ATP6V1E1, ATP6V1E2, ATP6V1F, ATP6V1G1, ATP6V1H, ATP7A, ATP7B, ATP8A1, ATP8B1, ATP8B2, ATP8B3, ATP8B4, ATP9A, ATP9B, CACNA1D, CACNA1H, CACNA2D4, CFTR, CTNS, CUTC, DMAC2L, DPH6, GET3, KCND3, KCNE1, KCNE3, KCNJ2, KCNJ8, KCNK1, KCNK5, KCNMA1, KCNMB3, KCNN2, KCNS3, KCNT2, LAPTM4A, LAPTM4B, LAPTM5, MFSD1, MFSD11, MFSD2A, MFSD6, MFSD8, PEX1, PEX10, PEX11A, PEX11B, PEX12, PEX13, PEX14, PEX16, PEX19, PEX2, PEX26, PEX3, PEX5, PEX6, PEX7, SCARB1, SCARB2, SCN8A, SCN9A, SLC10A1, SLC10A3, SLC10A5, SLC10A7, SLC11A2, SLC12A2, SLC12A4, SLC12A6, SLC12A7, SLC12A8, SLC12A9, SLC13A3, SLC13A5, SLC15A1, SLC15A3, SLC15A4, SLC16A1, SLC16A10, SLC16A12, SLC16A13, SLC16A14, SLC16A2, SLC16A3, SLC16A4, SLC16A7, SLC17A1, SLC17A2, SLC17A3, SLC17A4, SLC17A5, SLC17A9, SLC19A1, SLC19A2, SLC19A3, SLC1A1, SLC1A2, SLC1A3, SLC1A4, SLC1A5, SLC20A1, SLC20A2, SLC22A1, SLC22A10, SLC22A15, SLC22A23, SLC22A25, SLC22A3, SLC22A5, SLC22A7, SLC22A9, SLC23A1, SLC23A2, SLC23A3, SLC24A1, SLC25A1, SLC25A10, SLC25A11, SLC25A12, SLC25A13, SLC25A14, SLC25A15, SLC25A16, SLC25A17, SLC25A18, SLC25A19, SLC25A20, SLC25A22, SLC25A23, SLC25A24, SLC25A25, SLC25A26, SLC25A27, SLC25A28, SLC25A29, SLC25A3, SLC25A30, SLC25A32, SLC25A33, SLC25A34, SLC25A36, SLC25A37, SLC25A38, SLC25A39, SLC25A4, SLC25A40, SLC25A42, SLC25A43, SLC25A44, SLC25A45, SLC25A46, SLC25A47, SLC25A5, SLC26A1, SLC26A11, SLC26A2, SLC26A4, SLC26A6, SLC27A1, SLC27A2, SLC27A3, SLC27A4, SLC27A5, SLC28A1, SLC29A1, SLC29A2, SLC29A3, SLC29A4, SLC2A1, SLC2A10, SLC2A11, SLC2A12, SLC2A13, SLC2A14, SLC2A2, SLC2A3, SLC2A6, SLC2A8, SLC2A9, SLC30A1, SLC30A10, SLC30A2, SLC30A4, SLC30A5, SLC30A6, SLC30A7, SLC30A9, SLC31A1, SLC31A2, SLC33A1, SLC33A2, SLC35A1, SLC35A2, SLC35A3, SLC35A4, SLC35A5, SLC35B1, SLC35B2, SLC35B3, SLC35B4, SLC35C1, SLC35D1, SLC35D2, SLC35E1, SLC35E2B, SLC35E3, SLC35F5, SLC35H1, SLC36A1, SLC36A4, SLC37A1, SLC37A2, SLC37A3, SLC37A4, SLC38A1, SLC38A10, SLC38A11, SLC38A2, SLC38A3, SLC38A4, SLC38A6, SLC38A7, SLC38A9, SLC39A1, SLC39A10, SLC39A11, SLC39A13, SLC39A14, SLC39A3, SLC39A5, SLC39A6, SLC39A7, SLC39A8, SLC39A9, SLC3A1, SLC3A2, SLC40A1, SLC41A1, SLC41A2, SLC41A3, SLC43A1, SLC43A2, SLC43A3, SLC44A1, SLC44A2, SLC44A3, SLC45A3, SLC46A1, SLC46A3, SLC47A1, SLC48A1, SLC4A2, SLC4A4, SLC4A7, SLC50A1, SLC5A10, SLC5A11, SLC5A12, SLC5A3, SLC5A6, SLC5A9, SLC61A1, SLC67A1, SLC67A2, SLC6A1, SLC6A12, SLC6A13, SLC6A16, SLC6A20, SLC6A6, SLC6A9, SLC75A1, SLC7A1, SLC7A11, SLC7A2, SLC7A5, SLC7A6, SLC7A7, SLC7A9, SLC8A1, SLC8B1, SLC9A1, SLC9A6, SLC9A7, SLC9A8, SLCO1B1, SLCO1B3, SLCO2B1, SLCO3A1, SLCO4C1, TAP1, TAP2, TAPBP, TAPBPL, TAPT1, TRPV1, TRPV3, TRPV4
